Paper: PMC9174174
Gene lists read by software from the paper's tables and supplementary files (Rummagene). Names were converted to human gene symbols, whatever the organism studied; row order is not kept.

Column: 41398_2022_2005_MOESM1_ESM.docx-0-Gene
Caption: the hypoxia marker, pimonidazole. For images and details of this procedure see Supplementary Fig. **1**  suppl methods and data
Genes (5): DAB1, HPRT1, L1CAM, PTPRZ1, RELN
